Paper: PMC10798865
Source: Rummagene, which extracts columns of genes from supplementary tables. Genes are given as human symbols even where the study used another organism, and not in the table's order.

Column: jjad119_suppl_supplementary_materials.pdf-13-gene_name
Genes (45): ADGRG5 ADRB2 C1orf21 CCL5 CCR2 CCR5 CEBPD COL5A1 CXCR3 CXCR6 DKK3 DTHD1 EOMES GFPT2 GNLY GZMA HOPX IL18RAP IL22 IL4I1 ITGAM KIAA1217 LTK LYN ME1 MS4A1 NKG7 PACSIN1 PIK3AP1 PKDCC PLEK PLPP2 PRF1 PTGDR RBM24 SAMD3 SLC2A8 SLC4A10 SLC4A4 TBX21 TLE1 TMCC3 UBXN10 WHRN ZEB2

Column: jjad119_suppl_supplementary_materials.pdf-14-IL12RB2
Genes (46): ABCB1 ADAM12 AGAP1 APOBEC3H COL5A3 CPNE5 CST7 CXCL8 CYP4F22 DBN1 EDARADD ELOVL6 EPAS1 F2R FAM124B FASLG GAB1 GOLIM4 GRAMD1C HLA-DRA HLA-DRB1 ITPRIPL2 KIT LATS2 LZTS1 MATK MCAM METRNL MPZL2 MSC NCR3 NTRK1 PLAUR PLD1 PTGDS RGS9 RHOU SDC4 SEMA4A SMOX SOX13 SPRED2 SYTL2 TMEM273 TOGARAM2 ZDHHC14

Column: jjad119_suppl_supplementary_materials.pdf-15-GAS2L1
Genes (47): ADPRH ASTL C12orf75 C3AR1 C5AR2 CARMIL3 CCL20 CD80 CD93 CTRC CTSW CYTH3 DAPK2 DSE DUSP4 EGR3 EPS8L1 FES FOSL2 GALNT3 GALNT6 ID2 ITGA1 JAKMIP1 LINGO4 LYAR NDST1 NHSL2 PDE4A PIK3R6 PLCG2 PLXNB2 PROK2 PRR5L RGS2 SCD SIPA1L2 SLC17A3 SLC22A15 SLC4A8 TGFBI THBS1 TLCD5 TNFSF14 TRPA1 VLDLR ZNF532

Column: jjad119_suppl_supplementary_materials.pdf-16-CLDND2
Genes (46): ADRA2B APOBEC3G ARAP3 ATF3 ATP10D B4GALT5 BMAL2 C4orf50 CCNG2 CD70 CDKN1A CHN2 CIITA COLGALT2 CPNE7 DENND3 DUSP6 FGD2 GYG1 HLA-DPA1 HPGD IL17RE IL18R1 JAML KLRG1 LUZP1 MATN2 MPZL3 NTN4 PDLIM7 PERP PHLDA1 PTGFRN PTMS RELT RORC SLC15A3 SLC1A4 SLC7A5 SLCO4C1 SMAD7 TESC TYRO3 VAV2 VWA7 ZBTB16

Column: jjad119_suppl_supplementary_materials.pdf-17-MVB12B
Genes (47): AHRR AJM1 AUTS2 B3GNT8 BHLHE40 CD83 CDKN2A DLG5 EFHD2 EGR2 FGD6 FRMD4B GAB3 HBEGF HIP1 HLA-DMA HLA-DPB1 KIF19 KIFC3 KLRF1 L1CAM LGALS1 LGALS3 LRP12 MPEG1 MYO1G NFIL3 NRIP3 NUGGC OASL PDE2A PLAAT3 PLCB1 PMAIP1 PPP2R2B PTCH1 RGS3 RHOC S100A4 SLC16A3 SNTA1 TBKBP1 TMEM63C TP63 TSHZ3 TSPOAP1 ZCCHC24

Column: jjad119_suppl_supplementary_materials.pdf-18-GNA15
Genes (47): ADAP1 ANXA2 APOBR ARHGAP26 ARHGEF12 B4GALT2 CACNA2D2 CLIC1 CNIH2 CXCL16 DUSP10 ERBB3 FOXP4 FURIN GPR27 IL1R1 KIF2C NCALD NEDD4L NIBAN1 NOCT NTNG2 OGFRL1 OSM PARVB PHLDB2 PLXNA2 PTPRE PZP QTMAN RUNX3 SCRN1 SLC44A3 STOM STX1A STX3 TGFB1 TGFBR3 TMPRSS3 TNF TNFAIP3 TNFRSF18 TP53I11 TPPP TSPAN32 WEE1 ZNF541

Column: jjad119_suppl_supplementary_materials.pdf-19-SYNGR3
Genes (43): ABCA1 ABCA2 ABI3 ACTN4 C2CD4D CAPG CD300A CDC42EP3 CORO1C DDAH2 ELL ERN1 FGL2 FYCO1 GFI1 GLIPR2 GPR65 KIF18A LMO4 MICAL2 MMP25 MPST MREG MYADM NCR3LG1 NLRP3 NT5DC2 OSBPL5 PLAT PLEKHN1 PRNP PTPRM RAB11FIP5 RIMS3 RXRA SLC1A5 SPTB TGFBR1 TOR4A TTC16 YARS1 ZC3HAV1L ZFPM1

Column: jjad119_suppl_supplementary_materials.pdf-20-Gene_name
Genes (47): ACTN1 ADGRE1 ADTRP AEBP1 APBA2 B4GALNT4 BEX3 C14orf132 CNKSR2 CPM DST GCAT GCNT4 GDF7 GPA33 HYKK ISM1 KLHL29 LRP6 MTUS1 NBEA NEFL NFIX NUDT12 PAWR PLAG1 POU2AF1 PRG4 PTPRO RALGPS2 RBM11 SCML1 SELL SELP SLC22A17 SLC25A27 SPON1 SSTR3 SULT1B1 TBC1D8B TCEA3 TIGIT TLR5 TMEM178B TSHZ2 WWC1 ZNF662

Column: jjad119_suppl_supplementary_materials.pdf-21-DBH
Genes (47): ADAM23 ADAMTS17 AK5 AKAP6 AREG ARMH1 C3orf52 CCNE1 CCR7 CD27 CDCA7L CERS3 CERS6 COL6A3 CR2 EPHX2 EPS8 FCRL3 GAL3ST4 GCSAM GLB1L3 HRH2 ICA1 IGF1R ITGB5 LEF1 LIMS2 MCF2L MCOLN3 NMNAT3 PDE8B RIC3 SARDH SESN3 SIAH3 SLC1A1 SLC40A1 SOCS3 SORBS3 STRC TDRD12 TEAD1 TIAM1 TMEM45B VNN2 ZFP2 ZNF844

Column: jjad119_suppl_supplementary_materials.pdf-22-HKDC1
Genes (47): AKR1E2 ALDH7A1 ALPK1 APP ARMCX2 ATP7B BTLA C12orf42 CD7 COL18A1 COL24A1 CYSLTR1 F2RL1 FAAH2 FAM153A FGF9 GP5 GPC2 H1-0 HSF5 ID3 INSR KANK1 KCNH2 LMO7 ME3 MGAT5B MICU3 MYO16 NAP1L3 PABPC3 PITPNM2 PRXL2A SALL2 SCML2 SPINT2 SUSD4 TBC1D4 TRIM2 TRIO USP6NL WNT10A ZNF418 ZNF439 ZNF658 ZNF704 ZNF93

Column: jjad119_suppl_supplementary_materials.pdf-23-TXK
Genes (22): ACSL6 ADAMTS6 ANKK1 BCAS4 CMTM8 CR1 EPHB4 F5 GAS6 GGT7 GNG7 HPCAL4 IRS1 MAGEH1 MAL NIPSNAP3B NUAK2 PABPC1 SLC22A23 SPATA6 VWA5A ZNF391

Column: jjad119_suppl_supplementary_materials.pdf-24-Gene_name
Genes (44): AHRR BMAL2 C14orf132 CAPG CCDC141 CCR4 CD109 CD80 CDC42BPB CDCA7 CNTNAP1 EGLN3 EGR3 F5 FNBP1L GPR15 GPR25 HRH4 IL17RB IL1R1 IL22 IL7 L1CAM LIMS2 LMTK1 MCAM MEOX1 MYO7A NEDD4L NEFL NXN OSBPL1A PDCD1LG2 PI16 PSD3 SEMA3G SEPTIN10 SLC1A1 SLC35G1 ST6GALNAC1 TNFRSF4 TOX TSHZ2 ZC2HC1A

Column: jjad119_suppl_supplementary_materials.pdf-25-KIF19
Genes (36): ADPRH ANK1 ARHGEF11 C1orf162 CDHR3 CRIP2 CTLA4 CYSLTR1 DST EVC2 FES FRY FSCN1 GNA15 GP5 IGSF9B IL17RE IL6R INF2 IRF4 KLF7 LGALS1 LPAR6 MCF2L2 MICU3 MYO16 NUSAP1 PTPN13 RGMB SASH1 SLC1A4 SMCO4 TBC1D4 TBXAS1 TOGARAM2 TOP2A

Column: jjad119_suppl_supplementary_materials.pdf-26-Gene_nam
Genes (35): AASS ACVR1C ADAM23 APBA2 APOBEC3H CCL5 CMC1 COL24A1 COLGALT2 CXCR3 DOCK3 EOMES EPHA1 GNG7 IGFBP3 ITGA1 KLRG1 MNMIP1 NAV2 NELL2 NSG1 P3H3 PACSIN1 PDGFB PZP RASGEF1A RPS6KA2 SIAH3 SLC4A10 ZCCHC18 ZNF618 ZNF704 ZNF711 ZNF853 ZSWIM5

Column: jjad119_suppl_supplementary_materials.pdf-27-Gene_name
Genes (38): ADPRH BMAL2 CAPG CCL20 CCNG2 CD80 CDCA7 COL5A3 CRMP1 DUSP4 EGR2 EGR3 FAM124B FES FUT7 GNA15 HPGD IL17RB IL17RE KIF19 L1CAM LGALS1 LMO4 MCAM MSC MYO1G NEDD4L NUSAP1 PDCD1 PHLDA1 PTPN13 RAB11FIP5 S100A4 SLC1A4 STX1A TBXAS1 TOGARAM2 TP63

Column: jjad119_suppl_supplementary_materials.pdf-28-Gene_name
Genes (24): ADAM23 APBA2 CD27 EPHA1 EPHX2 EPS8 GNG7 IGF1R MCF2L ME3 NELL2 RBM11 SIAH3 STXBP1 TBC1D8B TMEM178B TRO USP6NL ZFP2 ZNF391 ZNF439 ZNF704 ZNF711 ZNF844

Column: jjad119_suppl_supplementary_materials.pdf-29-Gene_name
Genes (46): ADRB2 AGAP1 ANKRD35 ARHGEF12 B3GNT8 C11orf96 CA2 CCL5 CCR5 CD101 CD70 CD8A CEBPD CXCR6 DKK3 EPAS1 FASLG GFPT2 GPR153 HEATR9 HOPX IL23R ITGA1 ITPKA KIT LATS2 LTK MPZL2 MSC NPM2 PIK3AP1 PLD1 PROK2 PTMS RAB6B SCUBE1 SLAMF7 SLC2A8 SLC4A10 TKTL1 TLCD5 TLE1 TRIM45 TYRO3 ZBTB16 ZDHHC14

Column: jjad119_suppl_supplementary_materials.pdf-30-ATF3
Genes (47): ADAMTS17 CARD9 CCRL2 CD9 CLIC3 COL5A1 DBN1 DUSP10 EGLN3 ERBB3 F2R FOSL2 GALNT6 GPR55 GRHL1 HASPIN IL18RAP IL2 IL4I1 ITGAE KCP KIAA1217 LAG3 MCAM ME1 MGLL MMP24 NCS1 NFIL3 NKG7 ORM2 PELO PIK3R3 PRSS35 PTGER2 RGS18 SKAP2 SPRY1 SYTL2 TBX21 TMIGD2 TMPRSS3 TNFSF9 TSHZ3 WASF1 WHRN ZFP92

Column: jjad119_suppl_supplementary_materials.pdf-31-WDR62
Genes (46): AHRR ALPK2 APOBEC3H ARAP3 ATP10D AUTS2 C3AR1 CDKN2A CERCAM COLGALT2 CRACDL CYP4F22 DAPK2 DPP4 ELOVL6 FLT4 FOXJ1 GAS2L1 HIP1 HPGD IRGM JAML LYAR LZTS1 MISFA MPZL3 NT5E P4HA2 PERP PRF1 PROCR PRR11 PTGFRN PTPN22 PTPRF PTPRN2 RASGEF1B RBBP8 RIMS3 SEMA6C SLC43A3 SOCS2 TMEM273 TMEM86A TPRG1 TRPC3

Column: jjad119_suppl_supplementary_materials.pdf-32-TNFAIP3
Genes (47): ABCB1 APOBR BATF3 BMP1 BRSK1 BUB1 C12orf75 CADM4 CCDC74A CCL20 CCNG2 CDKN2C CLSPN DSE DUSP1 F8 FSD1 GRAMD1C GRID2IP GYG1 IFITM5 IL1R1 ITPRIPL2 JUN LAIR1 LRRN3 MVB12B NBL1 NCALD NECTIN2 PAQR4 PDE4A PHLDA3 PLAT PLCB1 PMAIP1 PRKCA PTCH1 RUNX2 SDC4 SLC35G2 SLC44A3 SLC4A8 SMIM3 SMOX TET1 ZEB2

Column: jjad119_suppl_supplementary_materials.pdf-33-CYTH3
Genes (45): ABCA2 BFSP2 BIVM CACNA2D4 CENPU CST7 CTNNAL1 CYP1A1 DYNC2H1 EFCAB8 EGR2 FGL2 GFOD1 GLO1 HIC1 HOXB4 IER5 INKA2 ITM2C KCTD15 KIF2C LONRF3 MNAT1 MXRA7 MYBL1 NUSAP1 PERM1 PGLYRP2 PLEKHN1 PLXNB2 PSTPIP2 RGS1 RHBDL1 RIN3 RND1 RPL39L RTN4RL1 SLFN14 SMTN SPATS2L SPHK1 THBS1 TMEM91 UEVLD VAV2

Column: jjad119_suppl_supplementary_materials.pdf-34-MLF1
Genes (15): ADAP1 AJM1 DENND3 GOLGA7B MYADM NCF4 PLOD1 PRR5 RFLNB RGS2 RHOC SCRN1 TNFSF14 TSPAN15 WEE1

Column: jjad119_suppl_supplementary_materials.pdf-35-Gene_name
Genes (44): ACTN1 ARHGEF11 B4GALNT4 CCR4 CCR7 CDHR3 CERS6 CPM CSGALNACT1 CYSLTR1 EPHA4 FAAH2 FCRL3 GDF7 GLB1L3 IGFBP4 IGSF9B IL21R IL6R KCNC3 KLF7 LEF1 LIMS2 LYL1 MYO7A NAP1L3 NFIX NIPAL2 NPDC1 NUAK2 PPP1R26 PRG4 RASA3 RIC3 S1PR1 SELL SLC22A17 TCEA3 TIAM1 TIGIT TOX2 TRABD2A TSHZ2 WNT10A

Column: jjad119_suppl_supplementary_materials.pdf-36-TSPYL5
Genes (46): ADGRE1 AGMAT APBA2 ARHGEF5 BTLA CAVIN1 CD27 CRIP2 FAM169A GAS6 GCSAM GTF2IRD1 HYKK ITGB2 KLF8 LGMN LRRC32 MAGEF1 MFGE8 MICU3 NINL NSG1 PDGFB PIP4P2 POU2AF1 RALGPS2 RAP1GAP2 SCML1 SESN3 SGPP2 SLC40A1 SLC9A9 SOCS3 SPATC1L SPIN3 ST6GALNAC1 TBC1D4 TIMP2 TLE2 TNFRSF10A TSPAN18 TSPAN2 TTBK1 USP6NL VSIG1 WWC1

Column: jjad119_suppl_supplementary_materials.pdf-37-NELL2
Genes (46): ABHD17C ADAM23 ADAMTS10 AMIGO1 ARID5B ATXN7L1 BCL7A CDH4 CES4A CR1 FGFR1 GK GLUL GNA11 HAPLN3 HPCAL4 HS3ST3B1 ID3 IKZF2 JAKMIP1 LSR LY96 MYEF2 NAP1L2 NMNAT3 NPTXR NTRK2 PANK1 PDZD4 PFN2 PRRT2 PXN RAB37 RTKN2 RYR1 SGSM1 SOCS6 SUSD4 TCF7 TMEM45B TRIO ULK2 VANGL1 ZC2HC1A ZNF704 ZNF844

Column: jjad119_suppl_supplementary_materials.pdf-38-CCNE1
Genes (45): AASS ACVR2A ADD3 AHI1 ARHGAP39 ARHGEF18 ARMH1 CD84 CDC25B CHMP7 CKAP4 DBH F2RL1 FAM184A FNDC10 GIMAP5 GIMAP7 INPP4B KCNN4 KLHL29 LDLRAP1 LY75 MTUS1 NBPF15 PSD RIMBP3 RMND5B SARDH SBK1 SESTD1 SH3TC1 SNN SPATA6 SPSB1 ST6GAL1 STMN3 TGFA THNSL2 TMCC2 TTYH2 VIPR1 ZNF483 ZNF516 ZNF563 ZNF80

Column: jjad119_suppl_supplementary_materials.pdf-39-FBLN5
Genes (17): APP AXIN2 C11orf21 DPH6 ELAPOR1 FHL3 HID1 IL6ST ITGA6 KIAA1671 METTL8 PCSK1N PLAG1 RMI2 SALL2 SVIL SYDE2

Column: jjad119_suppl_supplementary_materials.pdf-40-Gene_name
Genes (46): ADAMTS17 AHRR ANK1 ARHGEF12 ATF3 C11orf96 CA2 CARD9 CCDC184 CD101 COL5A1 COL5A3 CYP1A1 DTX1 EGLN3 FCGBP FOXJ1 GFOD1 GFPT2 GRHL1 GRID2IP IL1R1 IL4I1 KIAA1217 KIT LMTK1 LRRN3 LTK MARCHF3 MLF1 NECTIN2 NFKBIA PIANP PIK3AP1 PRR5 RAB6B SLC7A8 SPRY1 SUSD4 TBC1D16 TLCD5 TLR2 TRIM45 TRIP13 TSHZ3 ZBTB16

Column: jjad119_suppl_supplementary_materials.pdf-41-C10orf128
Genes (47): AGAP1 B3GNT8 BFSP2 CCL20 CD70 CEBPD CEP112 CNIH2 CRACDL DKK3 DSE DUSP8 EFCAB8 EFNB2 ETNK2 FES GOLGA7B GPR55 HASPIN HPDL IFI44L IFIT3 IFITM5 ITGAE LAIR1 MCAM MYO16 NFIL3 NFKBIZ NLRP6 PCBP3 PCSK1N PLCL1 PODXL2 PROSER2 PTPRF RGS1 SEMA6C SKAP2 SLC44A3 SLC49A3 TOX TRAF4 WHRN ZFP92 ZNF358 ZNF629

Column: jjad119_suppl_supplementary_materials.pdf-42-IFI44
Genes (40): ANKRD28 ARL4A BAIAP2 BRSK1 CYP27B1 DNPH1 DUSP1 EDA2R ENTPD1 EPB41L2 ESPN GPX1 IER5 JUND KIFC3 LRRC1 MAP1A MOK MPZL2 MSC NPM2 NRIP1 PLCB1 PLEKHG1 POU2F2 PPP1R15A PRR29 PRSS21 PTGER2 PTMS QPCT RASGEF1B RELB SCRN1 SMIM3 SYTL2 TMPRSS3 TYRO3 VSIG10 ZFYVE9

Column: jjad119_suppl_supplementary_materials.pdf-43-Gene_name
Genes (44): ADGRG1 AOAH B3GAT1 BCAR3 CDCA7 CERS6 CHN1 CIITA CLU CXCR3 EPHA4 GLB1L2 GLB1L3 GLUL GOLIM4 HLA-DPB1 HLA-DRA HLA-DRB1 HMOX1 IGFBP4 IL21R ITGB2 JAKMIP1 KCNC3 KLF7 LEF1 MYO7A NAV2 NPDC1 NTRK2 OASL PECAM1 PTPRM RHOU RNASE6 RYR1 SLAMF8 TESC TIAM1 TOX2 TPSAB1 TSPAN2 TTBK1 VANGL1

Column: jjad119_suppl_supplementary_materials.pdf-44-PDGFB
Genes (46): ACE ARHGEF5 BTLA CASS4 CD79A CEND1 CPNE7 ELOVL4 FABP5 FCRL3 HLA-DPA1 HPN HS3ST3B1 JAG2 KCNA2 KLF8 KLHL13 MAMLD1 MT1E NEK6 NELL2 NUAK2 NUGGC PDZD4 PKIG PLCG2 PLEK POU2AF1 PXDC1 RAB37 RASA3 RASGEF1A S1PR1 SBK1 SCAMP5 SCUBE1 SLC9A9 SOWAHD STRIP2 TNS1 TNS4 TRABD2A TRERF1 TSPYL5 WNT10A WWTR1

Column: jjad119_suppl_supplementary_materials.pdf-45-MGAT3
Genes (46): ABCD2 ADAP1 APBA2 ASTL ATP1B1 CCR7 CD27 CLMN CNN2 DAPK2 DUSP2 EEPD1 EGR3 GRAMD1C HIVEP3 HLA-DMA IGSF9B IL12RB2 KIAA1671 MAP10 MCTP1 NAP1L3 NCDN NCR3 NINL OSBP2 PALLD PANK1 PATL2 PLEKHG3 PRF1 SELL SESN3 SH3BP5 SIGLEC10 ST6GAL1 SYNE3 SYT11 TMCC2 TNFRSF10A TP73 TRPS1 ULK2 UNC45B VWA7 YPEL1

Column: jjad119_suppl_supplementary_materials.pdf-46-APOBEC3H
Genes (34): ABHD17C ADAM23 APOBEC3D APOBEC3G ARSD ATP1A3 ATXN7L1 BCL2L11 CCL5 CD84 DHCR24 DPYSL2 EGR1 EPHA1 ERMP1 ESR1 HELB KIAA0319L LAX1 LPAR6 MFGE8 NBPF15 NOL3 NSG1 RUNX1 RXRA SESTD1 SIPA1L2 SLC5A3 SLFN11 TCEA3 TGFBR3 TUBA4A VNN2

Column: jjad119_suppl_supplementary_materials.pdf-47-Gene_name
Genes (45): ADAMTS17 AGAP1 AHRR ARHGEF12 ATF3 B3GNT8 C11orf96 CARD9 CD101 CD70 CDC20 COL5A1 DKK3 EGLN3 FKBP10 FOXJ1 GPR55 GRHL1 HASPIN IL1R1 IL23R IL4I1 ITPKA KIAA1217 KIT LAG3 LRRN3 LTK MPZL2 NECTIN2 NFIL3 PIK3AP1 PTMS RAB6B SKAP2 SPRY1 SYTL2 TLCD5 TMEM273 TRIM45 TSHZ3 TYRO3 WHRN ZBTB16 ZDHHC14

Column: jjad119_suppl_supplementary_materials.pdf-48-NPM2
Genes (47): ARAP3 BFSP2 BRSK1 C3AR1 CCL20 CCR9 CDC6 CKB COL5A3 CRACDL CYP1A1 DBN1 DSE DUSP1 EFCAB8 FLT4 GFOD1 GRID2IP IFITM5 ITGAE LAIR1 LATS2 MCAM MLF1 NCS1 PHOSPHO1 PIANP PLCB1 PLD1 PRR5 PRSS35 PTGER2 PTPRF RASGEF1B RGS1 RHOB SEMA6C SLC43A3 SLC44A3 SMIM3 SMOX TBC1D16 TLR2 TMPRSS3 TRIP13 WASF1 ZFP92

Column: jjad119_suppl_supplementary_materials.pdf-49-ATP1B2
Genes (46): ANKRD28 APOBR CACNA2D4 CCDC184 CCRL2 CDCA5 CDKN1A CDKN2A CDT1 CEP112 CLIC3 CNIH2 COLQ CYP27B1 DUSP10 DYNC2H1 EDA2R EFNB2 EGR2 EPB41L2 FES FOSB GOLGA7B HDAC9 HIC1 IER5 IER5L IGSF3 IL2 IRGM KCP KIFC3 MOK NFKBIA ORM2 PELO PHLDA3 PMAIP1 PRKCA QPCT RTN4RL1 SCRN1 TMEM86A TNFSF9 TSPAN15 WDR62

Column: jjad119_suppl_supplementary_materials.pdf-50-NFKBIZ
Genes (36): ABCB1 ABI3 BATF3 CADM4 CLIP2 CYTH3 DUSP8 F8 GNGT2 IFI44 IGSF22 INPP1 KIF9 LONRF3 LZTFL1 LZTS1 MAP1A MCC NCR3LG1 NOCT NRIP1 PLAT PLEKHG1 PPP1R15A PROCR RIN1 RIN3 RND1 RPL39L SETD7 SLC1A4 SLC49A3 TMIGD2 TTC7B VSIG10 ZFHX3

Column: jjad119_suppl_supplementary_materials.pdf-51-Gene_name
Genes (42): AOAH ARHGEF11 B3GAT1 B4GALNT4 BCAR3 CCR4 CCR7 CERS6 CXCL13 CXCR3 EPHA4 GLB1L2 GLB1L3 GLUL HLA-DRB1 IGFBP4 IGSF9B IL21R ITGB2 JAKMIP1 KCNC3 KLF7 LEF1 MYO7A NAP1L3 NELL2 NFIX NPDC1 NTRK2 PECAM1 RASA3 RHOU RYR1 S1PR1 SELL TIAM1 TOX2 TRABD2A TSHZ2 TSPAN2 TTBK1 WNT10A

Column: jjad119_suppl_supplementary_materials.pdf-52-TCEA3
Genes (47): ACE ARHGEF5 BCL7A BTLA CD27 CDCA7 CDHR3 CHN1 CIITA CLU CNTLN CPM CSGALNACT1 CYSLTR1 ELOVL4 FCRL3 IL6R KLF8 LIMS2 MFGE8 NAV2 NEK6 NIPAL2 NSG1 NUAK2 OASL PANK1 PDGFB PDZD4 POU2AF1 PRG4 PTPRM RAB37 RAP1GAP2 RIC3 SBK1 SESN3 SH3BP5 SLC22A17 SLC9A9 ST6GALNAC1 TESC TMCC2 TNFRSF10A TNS4 TSPYL5 VANGL1

Column: jjad119_suppl_supplementary_materials.pdf-53-SGPP2
Genes (47): ABHD17C ADAM23 AGMAT APBA2 ATXN7L1 C1orf162 CASS4 CCNE1 CD84 CDH4 CEND1 CES4A CNN2 EEPD1 FABP5 GCSAM GK GNG7 GTF2IRD1 HIVEP3 HS3ST3B1 JAG2 KIAA1671 LY96 LYL1 MAMLD1 MAP10 NINL PLEKHG3 PXN RASGEF1A SCAMP5 SESTD1 SOCS6 SPATC1L SPIN3 ST6GAL1 STMN3 STRIP2 SYNE3 TNFRSF4 TRERF1 TSPAN18 ULK2 VNN2 VSIG1 ZC2HC1A

Column: jjad119_suppl_supplementary_materials.pdf-54-ADGRE1
Genes (44): ABCD2 ACVR2A ADD3 ALOX5 AMIGO1 ARHGEF18 ARID5B ASIC1 ASTL BCL9L C11orf21 CDC25B CEP15 CR1 DHCR24 DUSP2 HELB HSD17B6 ITGA6 KCNN4 LAT LPAR6 LRP8 LY75 MAGEF1 MYEF2 NBPF15 NOD2 NOL3 NPTXR OSBP2 PLAG1 PLEC PPFIBP2 PRRT2 PWP2 RTKN2 SFXN1 SOCS3 SPSB1 SYT11 TCF7 TRPS1 ZNF844
